Gene lists read by software from the paper's tables and supplementary files (Rummagene). Names were converted to human gene symbols, whatever the organism studied; row order is not kept.

Genes (1981): KIF23 PDGFRL HEY1 C1QTNF1 TLE5 OLFML3 NAMPT COX8A CCL5 MASP1 GALC SLAMF7 CCL18 STK10 SMIM7 LAMB2 LGALS3BP MYADM CMPK2 ARL6IP1 LAT2 MSH2 RTCB CREG1 IFIH1 CDC42EP3 ARHGAP9 CDK2AP2 ADAMTSL4 ATIC STC2 MRPL37 MFSD12 SLC50A1 CRTAM NFKBIA NAP1L4 ITGA2 OLFM2 RPS13 XAF1 NR2F2 ARHGAP4 COL5A2 COL18A1 LDLRAD4 CUL9 CYSRT1 IL1A POLD4 RSAD2 C1QC EBF1 CEBPD SGK1 SYTL3 RGS16 CORO1B AHI1 NDFIP1 SNRPC LGALS2 CENPM TYMP BIRC3 CDT1 SMYD3 RAB23 CDC20 DLGAP5 TSC22D1 TMEM176A PLOD1 HOPX FCER1A DCTPP1 COL10A1 ZNF296 GGCT FGR GBP1 CPVL CLIC3 BATF IFI27L2 PCSK7 TPX2 SNX9 LSM4 PDGFRA HLA-DQA1 MS4A7 AFF3 OAF TGFBI AEBP1 SHFL NOP16 LDHB AQP9 PLLP LGALS1 CAP1 GAS6 SAT1 MRTFB CDCA7L EDIL3 ICAM4 PXDN GPSM3 FGL2 GBP4 UBE2N MTHFD1 RFC2 DIO2 H2AC6 TACC1 FTH1 CXCL14 DBNDD2 GINS2 ARPC1B RNF19A SESN1 MRPS23 S100A4 SYNM THSD7A IL15RA ZNF331 SLFN5 DNAJC9 KNL1 SBSN TAPBPL PTGS1 ARHGAP29 VAMP5 SRGN ISG20 DDX21 PXN TGFB1I1 SDCBP2 CNPY3 NECTIN4 CRIP1 ATP1B3 SRI DUSP2 SH3BGRL3 TCL1A EFNB2 COL1A1 NUB1 C1orf54 NQO1 ZNF469 STMN1 SLC38A2 DUSP10 CISD2 CSRP2 KMT2A S100A8 S100A9 HSPB1 EMILIN2 PRDM1 PAG1 ADAMTS6 SNRPB NUDT4 DONSON BANF1 PDIA4 SLA2 CLDN4 GRHL1 FCGR2A HSPG2 NDC80 KRT6B ITGA5 CENPW GZMA CCT7 SELE RPS4Y1 SELENOP TNFSF10 PTK7 APLP2 TK1 ELL2 MRTO4 PPP1R14B PLK3 ZNF428 NPC2 ATP5MK PLPP5 PARP1 EIF3I KRT17 RNASEK SRSF7 H4C3 CAV1 ATP2B1 A2M IFNG RHOH DHRS9 TUBA4A MRPL40 HSP90AA1 EFNA1 HMGN1 MYBL2 ARSJ GPRIN3 DNPH1 IGFBP6 TCN2 DCXR CD24 SRSF2 SPRED1 CNFN STAB1 CCL11 ACTN1 FOXM1 HLA-DRA OAS2 SKP1 CSTA KLF10 MGLL CCNB1 TNFRSF10D CCL3 ASF1B DUT ACTA2 CST7 CCT3 TUBG1 FUCA1 HSH2D UGP2 AKAP13 CCDC34 CBR1 BAG3 NFKB1 SMCO4 DAPK3 CCL4 TFPI CD69 GZMK CD1E S100A10 TXNIP COPS9 CYTH4 PKM EVI2B NDUFA6 TFRC ZEB2 STK4 DUSP6 GLRX UHRF1 FBXO32 NDUFA12 ADK SIT1 MGP RBM4 DAAM1 MEST EFHD1 SCAND1 DDX3X HLA-DQB2 CACYBP GPRC5A RGS1 GPRC5C FNDC1 AOC3 SPARC IL24 HILPDA DNAJC4 VDAC1 LAT ITGA1 UBE2C WDHD1 SDC2 CD72 ELOVL5 NKRF RHOC THBS4 NMU HIPK2 REM1 SYNE1 WNT5A SPRR2A ADAMTS2 JUN CD209 RAC2 SPP1 PSIP1 DDX39A ZC3HAV1 ST6GALNAC4 IQGAP1 STAT2 UPP1 MAP3K20 CD79B ID2 ZNF385D GPBP1 C12orf57 ALPL SMC4 TAP1 TREM2 CXCL6 MYLK ADGRA2 MMP11 MAGED1 PTMS LAYN TPM1 CLDN5 FCRL1 DNAAF1 NDUFB9 NUDT1 APOBEC3B SATB1 FSCN1 NR4A2 ARL1 NOSIP DEFB1 ELN IL1B IFIT1 CD5 BNIP3L CTSB LAMA4 FAM111A SAMD3 CXCL8 CBLB TRAPPC5 NUSAP1 COMP PLAU G0S2 ABHD12 KRT16 BACH2 NDUFB7 GBP3 WIPF1 NID1 CELF2 NHP2 KRT6C PGAM1 NTRK2 H1-5 DEK SHMT2 FCGR3A EMP3 CD83 MMP12 GLIPR1 UNG JPT1 CCL4L2 CDK1 ZFAND2A TP53I11 RANBP2 ADISSP CD52 CIRBP HLA-DPA1 TSPAN7 CYP27A1 CTSH C2CD4B VAT1 CD79A CAPG BCL2L1 ADIRF GYPC REEP5 HAT1 ANP32B TMEM97 HSPH1 ATP5ME SLC15A3 PTHLH FCN1 TNFRSF21 TGFB3 TGFB1 DUSP14 TRANK1 TIGIT IFI44 ZFHX3 PTGDS C1R PI3 SAE1 CSRNP1 LY6E ERBB3 PEA15 RCN3 MRPL22 CCL13 TXNDC15 RPSA PRDX4 TPD52 MRPL18 KLK11 CD19 GZMB NR3C1 HSPA6 HCLS1 LEPROTL1 CHD1 VRK1 SEMA3C HMGA1 DNAJB1 CKS2 ARID5B CCDC69 PCM1 IL33 EIF3F CALR DEPDC1 SDC3 CDCA8 TMEM176B PLIN3 CCNB2 DMKN FGFBP2 CD248 PLAAT4 C1orf162 STX7 NR4A1 RPL5 ETHE1 MTLN SERPINB1 TGIF1 CD300A ATP5MC3 CFB HMGB2 NRP1 CXCL1 MMRN1 MECOM CCDC102B SP100 RRM1 MRGPRF THADA IFI35 TRAF1 SMC2 HLA-DPB1 PLK1 IL2RG CCND1 F2RL2 ATF7IP VEGFC EDN1 PNP ITM2C NUTF2 CFP ROMO1 CALM3 TROAP PSMB1 CENPX CXCR4 TCF7 LAMC2 ATP5MC1 ANKRD11 FN1 PLPP3 KRT6A TMEM184B TUBA1B SPRR3 MEI1 SMOC2 CLDN7 MRPL17 CD96 NOTCH4 RANBP1 VCAM1 CDKN1B CYTIP TSPAN4 ARF5 SQSTM1 SKA2 TUBA1C OASL UQCRQ MCAM INHBA GNB1 FBL MRPL52 RAB13 KCNMB1 EHMT1 CENPA LIG1 YIF1B FBP1 RTN3 NLRP3 COL17A1 MYO9B LHFPL6 ADAR HLA-F PTP4A3 H1-2 PNRC1 MT1E TNFRSF18 PHLDA2 CLU IMP4 UBD CSTB PNPLA6 IMPDH2 RAB25 ANPEP IDI1 ATAD5 IGF2 MARCKS PLPP1 NAPA BRD2 ACIN1 HTATIP2 IER5 MME CHORDC1 CHN1 PET100 SPON2 PPP1CA SLC7A5 TM2D3 COL5A3 KDM6B CHIT1 C2 SLIT3 IGF2R IRF8 AVPR1A RPS20 RBKS RBCK1 ITGA4 H2AJ RPL17 IGFBP5 LAMP1 COX5A PNPT1 FLNB RARRES2 CSF2 SERPINB9 COL4A1 FABP5 PODN SSR4 SLCO2B1 VSIG4 HLA-DRB1 TMEM147 MYL9 BID SLA IL1RN VASP SYNGR2 LGALS3 TMEM79 BEX3 PHF19 EMP1 NDUFA13 RHBDD2 SELENOH SEMA4A IL6 FCER2 COX4I1 GUCY1B1 FOSB TMEM123 NINJ1 PMP22 TRIM22 CSRP1 FAM53C SLC1A5 MICOS13 ATRX PTPN2 DTYMK COL8A2 COXFA4L2 ID1 GRN CHCHD10 ID4 IL7R BHLHE40 ADAM28 NDRG1 CCN2 TBX3 LST1 LITAF CD7 HSPE1 LY9 CLDND1 CTSL GZMH DDX6 PKIB PTGER4 NCAPD2 USP1 DUSP5 NCOR2 LGMN PRELP ALDH1A3 SERPING1 PHLDA1 TSHZ2 SORBS1 COL8A1 CCDC107 MELK PLCG2 PAPPA LRRC15 MFAP4 GEM CTSW TNFAIP3 ACTG2 CXCL10 CHAF1A ICAM2 VCP RABAC1 PLA2G7 TIPARP TENT5C FMOD FCMR FOXP1 BIN2 AKR1B1 VPS37B HMMR PLEKHO1 PRDX5 PLAC9 PPIH MMP1 SPCS1 FXYD6 TUBB2A CD81 CXCR6 UCP2 NFATC4 EIF4A3 LPP CKS1B PPDPF LAMB3 GPNMB LYZ PDCD4 IGFBP3 MATK EPHA2 S100A6 SPON1 SLIRP ANGPTL2 DNAJB9 TNFRSF1B EDNRA SAMD9 PDE4A IGLL5 ICOS KRTCAP2 SIRPG CENPP ANP32E GLUL PDE4DIP ARID5A S100A7 CYCS TBX2 SLCO2A1 OGA LAMP3 WDR83OS KLF6 FJX1 CNIH4 CXCL5 AIF1 TNFAIP2 LAMP5 ARL5B RAPGEF1 VCAN POLR2L THY1 TRAFD1 SGCA F3 TALDO1 CKAP2L TAGAP DUSP1 BEST1 GJA5 LAMTOR4 MT2A SKIL PRMT1 PPP1R15A EIF3L NR1H3 CDC42SE1 WARS1 CDH13 FAM162B TGM2 FEN1 PLEK2 THBS2 EGFL6 BIRC5 DAB2 CCL2 DEDD2 UBE2S CAPZB IKZF2 KIF22 NT5E PLAUR DEPP1 SMC1A PSMB10 F13A1 IDH2 PMEPA1 IFI6 AP3S1 SERPINE1 PER1 JMJD6 CDCA5 CD36 RASD1 IFI16 ZCCHC7 RNF114 POLR2A DCN ECE1 LIPA GSTP1 ATP6V0E1 ALOX5AP SAMHD1 PIM2 EPSTI1 GIMAP4 ID3 GOLGB1 GUCY1A1 PSAP DSC2 S100P GCH1 COL3A1 ADAM12 PEBP1 CDKN1A PPP1R10 PTAFR SYTL1 NKG7 DERL2 EIF4A2 ACKR1 JAG1 SYNJ2 MCM6 RND1 PTPN22 DNASE2 KLK10 RRAD VSTM4 ITGA3 CLSPN STC1 IFIT2 SMARCA2 BBLN CTSK GADD45A GPM6B SCIN KIFC1 RHOB BPTF POSTN FBLN5 TOP2A ASNS APOL2 TMPO CRISPLD2 RPS17 TRIM21 FMNL1 IL34 CDK4 SDC4 UACA NDUFB11 BAG1 SOCS3 TREM1 HIGD2A LSP1 PBXIP1 TIMP2 AIM2 OMD MRPL4 ANXA5 H1-4 RBBP8 TNFRSF13B CXCL2 SHISA5 SOD2 TM4SF18 GNLY CD300E RGS2 CXCR5 RNASE6 TSC22D3 PASK RPL39L LY6D APOL1 SLC16A10 RPA3 HAPLN3 CREB3L2 LCP1 SERPINF1 ABHD5 ARHGEF17 OGFR CD27 HSPA5 NCAPD3 TNFRSF12A CENPF HERC6 TOPBP1 ARL15 AURKB S100A13 JCHAIN BTG1 CH25H DDX60 LTB HTRA1 CEP55 CNN1 LBH CARD16 MYO1B FOSL2 DNAJB11 OR51E1 DKK3 PFKFB3 RBBP7 NT5C3A STK38L FCGRT LILRB4 CASP1 KLRC1 TOX2 ITGAX CST3 FKBP4 THBS1 SORBS2 CTHRC1 KLRB1 DNAJC15 FLNA ADAMTS1 LILRB5 P3H1 S100B SDC1 TNFAIP6 IGFLR1 UXT MRPS24 MDH1 PIK3R1 SELP RAN PLXNB2 H2AX UNC5B POLR2E KIF20B TNS1 IFITM1 RNF213 UBE2T ATP2B4 HMOX1 ASPN IGFBP2 IVNS1ABP ARF4 RAB11FIP1 PSMA5 PRSS8 EPS8 MSH6 MACROH2A1 LTBP1 RNH1 BIRC6 CDC45 FSTL3 LEO1 COL5A1 ARAP1 FKBP5 EEF2 LRRC59 AREG MAD2L1 COLGALT1 HSPB8 FCRL5 MSRB3 PLTP SLC31A1 NAA50 RABGAP1L EPHX1 H1-0 TOMM7 CTSD HEG1 LMNB1 BRI3 SERINC2 SFPQ LIMCH1 DIPK1A KLRD1 VSIR COX4I2 NCCRP1 ANKRD10 PPP1R12B RESF1 BCL2A1 LUM SPOCK2 PKIG PSME2 RRBP1 SMS KLF2 DYNC2I2 CCND3 CAVIN2 TIFAB SYNE2 ATOX1 RACGAP1 CNIH1 PREX1 TLN1 LSM7 NIBAN1 PLEKHO2 SELL NEURL1B COX7A2 CLEC10A PDZK1IP1 CARHSP1 SPTAN1 INSR NDUFAB1 XBP1 VAMP8 TAF15 COXFA4L3 GPX3 FCN3 CTLA4 KLK8 RPS27L C3 TINAGL1 CST6 EZR COL4A2 KRT18 DHFR SYAP1 TSPAN11 CHI3L1 FKBP1A ANXA8L1 MT-ATP8 SESN3 BGN PRMT9 XCL2 PLOD2 EIF3H CMC1 SEC61A1 SNRNP25 NIBAN2 TNFSF9 PARP14 ITM2B DNMT1 TRAPPC1 ACTN4 PDLIM5 PLIN2 CXCL12 MANF VMO1 DAPP1 GCHFR PDCD5 OSTF1 SP140 SPARCL1 ADGRF5 ADAMTSL2 ZFP36L1 PDCD1 MZT1 IFITM3 COL27A1 ITM2A MIS18BP1 ATP6V0C SEMA3F SAMD9L SOD3 PSME1 ELOVL1 IL4R TNC TOX CD38 C1S LGALS9 COL6A3 ANGPT2 HTRA3 NID2 JUP MBNL1 RRM2 PLSCR1 TIMM13 RCAN1 LIMS2 CD53 CD8A TNFRSF9 METRNL RIGI IQGAP2 APOL6 MT-ND6 PGF MAFB EHD1 PYCR1 ISLR MCM2 LAMC1 NASP ATP5MC2 EBNA1BP2 CCNL1 C1RL NDUFS8 PSMB8 GBP2 CHMP5 HLA-DMA CD207 NANS UQCR10 NIPBL KPNA2 ATP5MJ BCL2L12 CFD YPEL5 DTX3L APRT STAM RAD51AP1 PSMA6 NUCKS1 TRIM28 ATP13A3 CYTL1 PALLD PLCE1 USP15 MS4A4A CCL3L1 CENPN EIF4B SAMSN1 CPNE3 ANKRD28 MMP9 CRYBG1 LGALS7B CITED2 ATF3 CCDC6 ETV3 CD163 TNIP1 BST2 PGM2L1 CD58 TTYH3 HES4 CD74 PDK4 ANTXR1 ATF5 CCL8 IRF7 PSAT1 NUF2 MX2 SEC13 ASPM GTF2B MCEMP1 HMGN2 C1QB IL6ST LIMD2 SERPINB5 SPAG4 CNN2 DNAJA4 EHBP1L1 SPRY1 FILIP1 MXRA5 ZNFX1 SLC25A6 ANAPC11 PEAK1 HLA-DOB UBE2L6 MCM4 GPR183 BARD1 DDAH2 CRABP2 WNK1 SAA1 CSGALNACT1 CCT6A PKMYT1 XCL1 NBL1 SNRPD1 GBP5 WSB1 SNRPG MIF PSMB9 PSMB3 PLXNA2 LDHA OLFM1 TUFM PA2G4 TYROBP PTPRG ADM ZC3H12A HLA-DQB1 COL16A1 SLC16A3 CCN1 NEDD9 CPE CD8B EPHA3 CSF3 PTGS2 RTP4 SPRR1B SH2D2A KCTD12 CMIP PPP1R14A LTBP4 MT1A SPATS2L TPST2 KLF4 PRDX2 CIP2A SEC11C ALDH2 MCM5 ASS1 PCNA PRC1 ABLIM1 SNCG LOX TNF SFRP4 PRF1 SLC25A5 HCFC1R1 P3H2 PRXL2A CLTC PMAIP1 IL32 MAP3K8 IL18BP MT1G BSCL2 IFITM2 PAICS CDC6 CENPK CREM DPT TNFSF13 DNAJA1 COL14A1 NOP14 HLA-DOA LMCD1 FAT1 GAPDH IKBIP POLR1F CALHM6 TMPRSS4 OGT RPL10A IDO1 B9D1 COMMD4 LAIR2 TC2N SLC25A25 RPS15A DDX17 APOBEC3A PLXDC1 REL TACC3 CCRL2 EREG GABARAP HSPB6 ANKRD37 NR4A3 NMI PPM1K SNRPD2 RGCC RBPJ NCF1 TMEM158 NCOA7 COL15A1 TECR IFI44L NIBAN3 ARHGDIB UTRN EIF2AK2 CHPF BNIP3 PLXDC2 OAS3 ATF7IP2 HEXIM1 CD44 SNRPF HVCN1 DERL3 ATP5PB ATAD2 FOSL1 THAP2 RPL23 OCIAD2 PLN ANGPTL4 SLC3A2 CCDC167 LCK EGR1 IL3RA H2AZ2 SH3BP2 C12orf75 PTPN13 MALL ADAMTS12 DNM2 TRAT1 ERGIC3 SMPDL3B CNKSR3 IFI27 SNRNP200 NHERF2 KDELR3 SCYL1 PDE4B ICAM3 PDIA6 EEF1B2 APOC1 KRT19 TUBB4B RTKN2 IL1R2 ECT2 RASSF5 CSF2RB LTA CA12 PAK1 RAD21 ANXA2 MAN2B1 RALGAPA1 NEDD8 SELENOK C11orf96 CTSA PDLIM7 CEMIP2 LSM3 IL11 DSTN TMEM140 CPXM2 TMEM106C TIMP3 ITIH5 CCR7 NDUFAF3 ITK DUSP23 PROCR CLEC3B PDLIM4 SLBP RAB27A IKZF3 CXCL9 CLEC2B CD9 VEGFA CD82 MTHFD2 GK CD99 ARLN NICOL1 ADGRG1 ATP5F1C LENG8 AKR1A1 SLC1A3 PARP8 MARCKSL1 XRN1 RPS10 TRIB1 MYH11 ZBTB32 TOMM22 CD151 DOK2 MMP3 JAK3 FAM174A LRP1 CDCA3 CDCA7 MAF DYNLT1 GM2A C1QBP COL6A1 WFDC1 INSIG1 HBEGF NNMT CD48 SULF1 ACYP1 CCL14 CENPE CD3G MCM7 STAT1 CKAP5 TSPAN2 PLK2 FUS TGFBR3 TSPYL2 GMPS IRF1 DSP ARL4C CD40 BCAM EIF4EBP1 CKAP2 ZBP1 RNF181 SMCHD1 FPR3 PLAC8 MRPL14 CKLF TSC22D2 ITGB2 RFC4 TYMS FXYD5 ZFP36L2 ITGB1 IER3 EIF3E TMEM204 FPR1 BMP2K CRABP1 TUBA1A SCIMP JUNB CBX3 STOM MRPS12 PSMB2 LAP3 AQP3 CRYAB PHGDH PDE4D FAM20A MAT2A EVL HBP1 COL6A2 IL4I1 FLT1 PRCP SLAMF1 DSN1 GADD45B SMDT1 MFAP5 DST GPX7 BTK ANLN PCLAF OAS1 GJA4 GPX4 TWF2 C1orf198 SEMA3G FHL1 CDCP1 GGH KNSTRN FOS RARA COX6A1 SLC11A1 LTA4H MMP19 BTG2 TNFSF13B SSR2 OLR1 CYGB CD4 COL12A1 TAGLN BLK CDCA4 HSPD1 PSMF1 ITGBL1 GMNN TOMM5 TMBIM6 HEXA EBI3 RCSD1 MVP EIF5A SYTL2 VCL TBC1D4 MRC1 CDKN3 SLC7A8 CLEC2D CTSZ NCAPG NOLC1 NEXN GLA MAST4 PLP2 ATP5F1B SNRPE CD59 SACK1D SLC39A8 DIAPH3 PMVK CTSS CHST12 MEOX1 AHR AURKA ATP5MF DPM3 NDUFB6 SMIM3 ANXA6 DYNC1H1 PRKG1 NFKBID GUCY1A2 AKNA CCT5 LAG3 MYH9 SPINK5 SSB EFEMP1 HNRNPU LAMA3 POMP OPTN MAGEH1 MIDN ERP29 LMNB2 RNASE1 MNDA PPP1R18 ZMIZ1 MRPS6 DLL4 LEF1 SERPINH1 JUND GGT5 HELLS KCNMA1 SLC25A4 MAFF YIPF3 PODXL PARP10 FOXP3 NOTCH3 LOXL2 HCST CPEB4 RBM39 COL1A2 DRAP1 PCK2 NFE2L2 GDI2 EPS8L1 ARL4A CRIM1 HIGD1B COL13A1 RNASET2 GSTK1 F2R ORC6 HSPA2 PTPRCAP TMEM219 DUSP4 SLC25A37 PKP1 APEX1 CHD2 RPL4 TIMM10 IFI30 MS4A6A ACP5 GIMAP7 FAM13C MX1 MATN2 GALNT2 FILIP1L ADGRE5 MT1X CRELD2 RND3 CTSC PPL EZH2 ABL2 ITGB5 ISG15 CXCL13 CXCL11 CD247 ATP2A3 COA3 RAMP1 NHERF1 NTN4 ANKRD44 ZFAND5 KLRG1 TNFRSF4 IL2RB ITGAE NFKBIZ COXFA4 TNFSF8 CSNK2B GADD45GIP1 PGK1 DDX60L PLD3 PRSS23 SLC40A1 KIR2DL4 CFLAR AGRN HIRIP3 PECAM1 TCF19 LILRB1 CCR1 GABARAPL2 RPL22 SLMAP GNAS HSPA1B PABPC1 CXCL3 AGTRAP CPXM1 FANCI PPA1 CPM CDA ZFP36 STXBP2 GLMP CXCR3 LMO7 CD63 HSPA1A PDE3B ZWINT ABRACL HELZ2 USP18 TNS3 RPLP0 NDUFA3 RPL36A LMNA PHB1 MAD2L2 LAMB1 ENTPD1 PDGFRB PTN AHNAK CA2 MRC2 OLFML2B PTPN6 HAX1 ALDOA GNA13 H2AZ1 SMG1 PPIA MICOS10 GRB10 S100A12 NME1 ADAMTS4 AP2A2 LSM5 HSD3B7 TRPC6 YWHAH DDX3Y HEY2 CYFIP2 ANXA1 PML RPL22L1 GLG1 ZYX CCNA2 PSMB6 SARAF MXD1 GNL3 EEF1G NAA38 WDR74 CLDN1 DDIT4 RASGEF1B MCUB CD55 LSM2 APCDD1 CD164 CCT2 FAM177A1 LCN2 CYP7B1 TPI1 SAP18 TCP1 JOSD1 NAGK DNAJB4 CD28 CCL20 TM4SF1 LIFR NREP HAVCR2 PHF11 RNF167 OSBPL8 GZMM JAG2 APOBEC3G CORO1A UBE2B FOLR2 SPRY4 APOE KDR IL2RA SOX4 MYC FXYD1 ITGB4 DMXL2 NCAPH HMGB1 GNG5 SH2D1A TSPAN15 NDRG2 MFGE8 MPRIP ICAM1 NME2 LY86 SDCBP DBF4 HMGB3 TUBB BAZ1A ENO1 PSMA2 FCER1G TOR3A TXNDC17 RHOG PLEC NET1 HERC5 RNASEH2C COL7A1 LRRC17 RSRP1 CREB3L1 STOML2 RUNX3 STEAP1 SP110 PCOLCE FBN1 FRZB MSR1 PREB FABP3 PLEK ZNF267 COL11A1 JAML C1QA AUP1 RGS5 CD22 SMAP2 PARP9 SERP1 ETV7 MKI67 PTTG1 NAAA GTSE1 CFL2 MRPL32 AOAH MYD88 SLC2A3 GLTP SERTAD1 GPR34 TRAPPC2L CENPU PDLIM3 TPM2 TMEM40 MCM3 STEAP4 IFIT3 MCL1 NUPR1 UQCC2 CALD1 LYPD3 SULT2B1 LMOD1 CHMP1B A1BG MACF1 SH3TC1 SIGLEC1 FAAP20 HLA-DMB HLA-DRB5 GPR65 TRIM38 GJB2 TUBB6 MMP14 SLPI TIMP1 HERPUD1 NOP53 SIVA1 IER2 RASA4 TRIP10
Column: mmc2.xlsx-Table_S2-Unnamed_1

Paper: PMC13130666
